Gene lists read by software from the paper's tables and supplementary files (Rummagene). Names were converted to human gene symbols, whatever the organism studied; row order is not kept.

Genes (6): COMT OPRM1 SLC6A3 ALDH2 CYP2E1 GABRA2
Column: 41598_2023_Article_35379.nxml--Gene
Caption: to them have known associations with alcohol-related behavioral disorders. We summarize this in Table **3**  Table of detected SNPs with known referencesGABRA2ADH genesOPRM1CYP2E1ALDH2COMTSLC6A3

Paper: PMC10213008
